Paper: PMC9352347
Source: Rummagene, which extracts columns of genes from supplementary tables. Genes are given as human symbols even where the study used another organism, and not in the table's order.

Column: elife-78648-fig6-figsupp1-data1.xlsx-Figure_2T-Paired_Avg_AZ_Cac_at_Inner_vs_Terminal_boutons; elife-78648-fig6-figsupp1-data1.xlsx-Figure_2W-Paired_Avg_AZ_BRP_at_inner_vs_terminal_boutons; elife-78648-fig2-data1.xlsx-Figure_2T-Paired_Avg_AZ_Cac_at_Inner_vs_Terminal_boutons; elife-78648-fig2-data1.xlsx-Figure_2W-Paired_Avg_AZ_BRP_at_inner_vs_terminal_boutons
Caption: Source data for Figure 6—figure supplement 1
Genes (8): C12orf57 C2 C3 C4A C5 C6 C7 C9
